Gene lists read by software from the paper's tables and supplementary files (Rummagene). Names were converted to human gene symbols, whatever the organism studied; row order is not kept.

Genes (9): C2, MT-ATP6, MT-ATP8, MT-ND1, MT-ND2, MT-ND3, MT-ND4, MT-ND5, MT-ND6
Column: v1.xml-Table_2-Gene

Paper: PMC2905379
